Paper: PMC11195245
Source: Rummagene, which extracts columns of genes from supplementary tables. Genes are given as human symbols even where the study used another organism, and not in the table's order.

Column: media-1.pdf-1-Unnamed_0
Genes (6): NTRK1, PRPH, SCN10A, SCN9A, SOX10, TRPV1
